Paper: PMC13501846
Gene lists read by software from the paper's tables and supplementary files (Rummagene). Names were converted to human gene symbols, whatever the organism studied; row order is not kept.

Column: v1.xml-Table_1-Criterion
Genes (6): C6, C5, C3, C7, C2, C4A

Column: v1.xml-Table_2-Factor; v1.xml-Table_4-Factor
Genes (10): ATP5PF, F8, F12, F5, F7, F10, F11, F2, F9, F3
